Paper: PMC6947904
Source: Rummagene, which extracts columns of genes from supplementary tables. Genes are given as human symbols even where the study used another organism, and not in the table's order.

Column: 13046_2019_1505_MOESM7_ESM.xlsx-Wilcox_PKH26--Table_S6_RPPA_endpoints
Caption: significant endpoints modulated in PKH26+ and PKH26− cells (shown in detail in Additional file **7**)  Additional file 7: Table S6. RPPA endpoints
Genes (67): ARAF TGFB1 SPTAN1 CDH1 SGK3 CCND1 RAF1 AKT1S1 MAP2K4 RPS6 AR PLK1 IRS1 PDPK1 PTGS2 PC H3C1 ERBB2 SMAD2 SHC1 KDR PDGFRA NR3C1 ERG ALK MYC PRKAA1 STK11 SGK1 MAPK14 PGR WNT5A FASN PARP1 MTOR CTNNB1 PDGFRB SRC ERBB3 CDKN2A CCNB1 MAPK8 VIM RPS6KB1 MET EGFR RPS6KA5 FRS2 CDKN1A EIF4EBP1 RANGAP1 STAT3 STAT1 GSK3B ACLY CDKN1B TSC2 BAD MDM2 RPS6KA1 ABL1 PRKAB1 AKT1 FOXO1 KIT MAP3K5 ESR1

Column: 13046_2019_1505_MOESM7_ESM.xlsx-GeneSymbol_GeneID-Gene_Symbol
Caption: significant endpoints modulated in PKH26+ and PKH26− cells (shown in detail in Additional file **7**)  Additional file 7: Table S6. RPPA endpoints
Genes (79): STAT1 CCND1 ALK MAPK14 EIF4EBP1 BAD MAP3K5 MAPK3 PRKAB1 PARP1 WNT5A STK11 ESR1 ERG IRS1 PC STAT3 PTGS2 SMAD2 ACLY SGK3 ERBB3 EGFR MTOR FRS2 RPS6KB1 CDKN2A SRC ERBB2 FOXO1 MAPK1 CTNNB1 VIM MAPK8 SHC1 MAP2K2 RANGAP1 KIT AR GSK3B FASN PRKAA1 PGR FOXO3 AKT1S1 IGF1R PLK1 SMAD9 RAF1 ABL1 INSR PDGFRA TGFB1 MAP2K4 NDRG1 SMAD1 ARAF KDR RPS6KA1 RPS6 SMAD5 PDGFRB CDH1 GSK3A NR3C1 MAP2K1 RPS6KA5 H3C1 MDM2 SPTAN1 CDKN1B PDPK1 SGK1 MET MYC CDKN1A AKT1 TSC2 CCNB1

Column: 13046_2019_1505_MOESM2_ESM.xlsx-Probes-Table_S2_Probes_for_gene_expression_analysis_for_qRT-PCR
Caption: of cDNA were used as template in the PCR reactions. Specific probes used for ZEB**2**  Additional file 2: Table S2. Probes for gene expression analysis for qRT-PCR
Genes (5): ACTB NANOG MKI67 BMI1 ZEB2

Column: 13046_2019_1505_MOESM5_ESM.xlsx-PKH26-Unnamed_3
Caption: of PKH26+ cells for two additional weeks, during which the positive population decreased to 0.**5**  Additional file 5: Table S4. Gene expression array of PKH26+ versus PKH26− cells ordered according to PCA Factor 4 and transcripts modulated in quiescent/slow proliferating (PKH26+) and fast proliferating (PKH26−) cells
Genes (12): QKI IL17RA CHRM3 SLC25A5 SLC2A3 SESN3 TLR3 TIMP2 CXCL14 WNK1 NKD1 ZEB2
